Paper: PMC8065136
Source: Rummagene, which extracts columns of genes from supplementary tables. Genes are given as human symbols even where the study used another organism, and not in the table's order.

Column: 41598_2021_85408_MOESM1_ESM.docx-1-Gene_name
Caption: (codon adaptation index 0.18), the lowest within the adhesion and secretin GPCR families (Figure **S1**)  Supplementary Figures and Tables
Genes (12): HBB, KIT, JAG1, ELMOD1, GAPDH, SLC39A6, ANTXR1, CHRNA1, ACTB, CYP26B1, DLL4, CCL15
